Gene lists read by software from the paper's tables and supplementary files (Rummagene). Names were converted to human gene symbols, whatever the organism studied; row order is not kept.

Genes (5): KIT, PECAM1, MCAM, THY1, DDR2
Column: ijms-20-01279.nxml--Cell_Markers
Caption: or pericytes (CD146, CD140b), cardiac progenitor cells (CD117) and cardiac fibroblasts (DDR-2) were analyzed (**Table 1**)  Explant characterizationCD90CD105CD 73CD146CD140bCD117CD31DDR2

Paper: PMC6471048
